Paper: PMC4462386
Source: Rummagene, which extracts columns of genes from supplementary tables. Genes are given as human symbols even where the study used another organism, and not in the table's order.

Column: cas0105-1152.nxml--Gene_name
Caption: Previous study has demonstrated that miR-**1**  Prediction scores of PicTar and Miranda algorithms in miR-17-targeed genes previously reportedE2F1E2F2E2F3CDKN1A (p21)BIMTsp1CTGFAIB1CyclinD1
Genes (6): BCL2L11, CCN2, E2F1, E2F2, E2F3, NCOA3
